Gene lists read by software from the paper's tables and supplementary files (Rummagene). Names were converted to human gene symbols, whatever the organism studied; row order is not kept.

Genes (9): MRC1 CSF2RA CD40 SELL CD86 GATA6 IFNGR1 FCGR1A CD80
Column: fphar-13-866993.nxml--Unnamed_0
Caption: based on the expression of CD14/CD16 markers, along with other surface and intracellular markers (**Table 2**)  Characteristics of PRMs in human (Ruiz-Alcaraz et al., 2018)Surface markersCD11bCD11cCD40CD62LCD64CD80CD86CD116CD119CD206HLA-DRSlanTranscription factorGATA6

Paper: PMC8984154
